Source: Rummagene, which extracts columns of genes from supplementary tables. Genes are given as human symbols even where the study used another organism, and not in the table's order.

Genes (77): ACTA2 ADAM12 ANPEP BGN BMP1 CALD1 CALU CAPG CD44 CDH11 COL1A1 COL1A2 COL3A1 COL4A1 COL4A2 COL5A1 COL5A2 COL6A2 CTHRC1 DPYSL3 ECM2 EFEMP2 ELN EMP3 FAS FLNA FMOD FN1 FSTL1 GADD45A GAS1 GLIPR1 GPX7 IGFBP2 IGFBP3 IGFBP4 IL32 ITGA5 LAMC1 LGALS1 LOX LOXL1 LOXL2 LUM MCM7 MEST MGP MMP2 MXRA5 NID2 PCOLCE PCOLCE2 PLOD1 PLOD2 POSTN PPIB PRRX1 PTX3 SDC1 SERPINE1 SERPINH1 SFRP4 SNAI2 SPARC TAGLN TGFB1 TGFBI TIMP1 TNC TNFRSF11B TNFRSF12A TPM2 TPM4 VCAM1 VEGFA VIM WNT5A
Column: 41598_2021_3213_MOESM3_ESM.xlsx-corResult-Unnamed_1
Caption: GBM. The detailed relationships between EMT-related lncRNAs and genes were listed in Supplementary Table **S3**  Supplementary Table S3

Genes (78): ACTA2 ADAM12 ANPEP BGN BMP1 CALD1 CALU CAPG CD44 CDH11 COL1A1 COL1A2 COL3A1 COL4A1 COL4A2 COL5A1 COL5A2 COL6A2 CTHRC1 DPYSL3 ECM2 EFEMP2 ELN EMP3 FAS FLNA FMOD FN1 FSTL1 GADD45A GAS1 GLIPR1 GPX7 IGFBP2 IGFBP3 IGFBP4 IL32 ITGA5 LAMC1 LGALS1 LOX LOXL1 LOXL2 LUM MCM7 MEST MGP MMP2 MXRA5 NID2 PCOLCE PCOLCE2 PLOD1 PLOD2 POSTN PPIB PRRX1 PTX3 SDC1 SERPINE1 SERPINH1 SFRP4 SNAI2 SPARC TAGLN TGFB1 TGFBI TIMP1 TNC TNFRSF11B TNFRSF12A TPM2 TPM4 VCAM1 VCAN VEGFA VIM WNT5A
Column: 41598_2021_3213_MOESM2_ESM.xlsx-EMT-related_genes-Supplementary_Table_2_The_list_of_upregulated_EMT-related_genes_in_GBM
Caption: genes were identified to be upregulated EMT-related genes in GBM (Fig. 1d, Supplementary Table **S2**)  Supplementary Table S2

Paper: PMC8654911
